Paper: PMC11997647
Gene lists read by software from the paper's tables and supplementary files (Rummagene). Names were converted to human gene symbols, whatever the organism studied; row order is not kept.

Column: luaf067.nxml-Table_1-Parameter
Genes (7): SLC25A5, PRL, PLOD1, POMC, SULT2A1, BRD2, CD4
